Paper: PMC5550424 (part 11 of 14)
Gene lists read by software from the paper's tables and supplementary files (Rummagene). Names were converted to human gene symbols, whatever the organism studied; row order is not kept.

Column: 41467_2017_212_MOESM4_ESM.xlsx-Hematlas-Genesets-Unnamed_629
Caption: to compute the associations of each ncRNA with over 6000 gene sets18 (Supplementary Data **3**)  Supplementary Data 3
Genes (7): CNTFR, MYO5B, ROBO1, SLC26A2, TBX3, TGM2, WRAP73

Column: 41467_2017_212_MOESM4_ESM.xlsx-Hematlas-Genesets-Unnamed_630
Caption: to compute the associations of each ncRNA with over 6000 gene sets18 (Supplementary Data **3**)  Supplementary Data 3
Genes (7): ADRB1, PACSIN1, PAPPA, PKNOX2, SETD7, THBD, VEGFA

Column: 41467_2017_212_MOESM4_ESM.xlsx-Hematlas-Genesets-Unnamed_631
Caption: to compute the associations of each ncRNA with over 6000 gene sets18 (Supplementary Data **3**)  Supplementary Data 3
Genes (7): CALCR, CANX, CIDEA, CNRIP1, DLX3, EGLN1, THBS3

Column: 41467_2017_212_MOESM4_ESM.xlsx-Hematlas-Genesets-Unnamed_632
Caption: to compute the associations of each ncRNA with over 6000 gene sets18 (Supplementary Data **3**)  Supplementary Data 3
Genes (7): CEMIP, DDIT4, H4C13, HMGB3, PIR, RTL5, TIMP3

Column: 41467_2017_212_MOESM4_ESM.xlsx-Hematlas-Genesets-Unnamed_633
Caption: to compute the associations of each ncRNA with over 6000 gene sets18 (Supplementary Data **3**)  Supplementary Data 3
Genes (6): CD59, LHX4, NUP210, PDE1B, SLC25A33, TRIM67

Column: 41467_2017_212_MOESM4_ESM.xlsx-Hematlas-Genesets-Unnamed_634
Caption: to compute the associations of each ncRNA with over 6000 gene sets18 (Supplementary Data **3**)  Supplementary Data 3
Genes (5): CCDC170, CYB5B, HSPA6, KDM3A, TJP1

Column: 41467_2017_212_MOESM4_ESM.xlsx-Hematlas-Genesets-Unnamed_635
Caption: to compute the associations of each ncRNA with over 6000 gene sets18 (Supplementary Data **3**)  Supplementary Data 3
Genes (6): COMP, HOXB2, HOXD9, PRDM13, TJP2, WASHC4

Column: 41467_2017_212_MOESM4_ESM.xlsx-Hematlas-Genesets-Unnamed_636
Caption: to compute the associations of each ncRNA with over 6000 gene sets18 (Supplementary Data **3**)  Supplementary Data 3
Genes (7): FHIP2A, FZD4, HES7, OSR1, RIMKLA, TLE1, ULBP2

Column: 41467_2017_212_MOESM4_ESM.xlsx-Hematlas-Genesets-Unnamed_637
Caption: to compute the associations of each ncRNA with over 6000 gene sets18 (Supplementary Data **3**)  Supplementary Data 3
Genes (7): DMRT1, HOOK1, HSF4, PITX2, RAI2, TMCC2, ZBTB47

Column: 41467_2017_212_MOESM4_ESM.xlsx-Hematlas-Genesets-Unnamed_638
Caption: to compute the associations of each ncRNA with over 6000 gene sets18 (Supplementary Data **3**)  Supplementary Data 3
Genes (7): ANOS1, LRRC71, NUP155, SMAD6, TMEM102, TTLL7, VSTM2L

Column: 41467_2017_212_MOESM4_ESM.xlsx-Hematlas-Genesets-Unnamed_639
Caption: to compute the associations of each ncRNA with over 6000 gene sets18 (Supplementary Data **3**)  Supplementary Data 3
Genes (7): COL4A5, DTL, DUSP4, PTHLH, TANK, TMEM117, YAF2

Column: 41467_2017_212_MOESM4_ESM.xlsx-Hematlas-Genesets-Unnamed_640
Caption: to compute the associations of each ncRNA with over 6000 gene sets18 (Supplementary Data **3**)  Supplementary Data 3
Genes (7): CHST8, DUOX2, FOXL2, PDGFRA, TMEM158, TSC22D2, TTK

Column: 41467_2017_212_MOESM4_ESM.xlsx-Hematlas-Genesets-Unnamed_641
Caption: to compute the associations of each ncRNA with over 6000 gene sets18 (Supplementary Data **3**)  Supplementary Data 3
Genes (6): DLK2, EVC, HLA-A, RIMBP3, TMEM25, TSPAN6

Column: 41467_2017_212_MOESM4_ESM.xlsx-Hematlas-Genesets-Unnamed_642
Caption: to compute the associations of each ncRNA with over 6000 gene sets18 (Supplementary Data **3**)  Supplementary Data 3
Genes (7): FOXQ1, INSM2, NKX6-1, OTX2, PAGR1, POLK, TMEM37

Column: 41467_2017_212_MOESM4_ESM.xlsx-Hematlas-Genesets-Unnamed_643
Caption: to compute the associations of each ncRNA with over 6000 gene sets18 (Supplementary Data **3**)  Supplementary Data 3
Genes (7): ARL9, DACH2, FOXQ1, LRATD1, NKX3-1, PTGER3, TMEM44

Column: 41467_2017_212_MOESM4_ESM.xlsx-Hematlas-Genesets-Unnamed_644
Caption: to compute the associations of each ncRNA with over 6000 gene sets18 (Supplementary Data **3**)  Supplementary Data 3
Genes (7): CHAF1A, CLCN5, FBXL14, INA, POLE, SHISA2, SLC1A3

Column: 41467_2017_212_MOESM4_ESM.xlsx-Hematlas-Genesets-Unnamed_645
Caption: to compute the associations of each ncRNA with over 6000 gene sets18 (Supplementary Data **3**)  Supplementary Data 3
Genes (7): C7orf57, CNIH3, COLEC12, CPS1, NBPF11, PAX5, TMEM51

Column: 41467_2017_212_MOESM4_ESM.xlsx-Hematlas-Genesets-Unnamed_646
Caption: to compute the associations of each ncRNA with over 6000 gene sets18 (Supplementary Data **3**)  Supplementary Data 3
Genes (7): ADAR, FOXE1, NEUROG2, RBBP5, TMEM98, WNT5B, WRAP73

Column: 41467_2017_212_MOESM4_ESM.xlsx-Hematlas-Genesets-Unnamed_647
Caption: to compute the associations of each ncRNA with over 6000 gene sets18 (Supplementary Data **3**)  Supplementary Data 3
Genes (7): BCL2, CLSTN2, FANCE, SLC26A4, TMIE, WNT6, ZFP36L1

Column: 41467_2017_212_MOESM4_ESM.xlsx-Hematlas-Genesets-Unnamed_648
Caption: to compute the associations of each ncRNA with over 6000 gene sets18 (Supplementary Data **3**)  Supplementary Data 3
Genes (7): ALX4, FAM81A, H2AX, NRG1, NRK, THAP2, TNFAIP2

Column: 41467_2017_212_MOESM4_ESM.xlsx-Hematlas-Genesets-Unnamed_649
Caption: to compute the associations of each ncRNA with over 6000 gene sets18 (Supplementary Data **3**)  Supplementary Data 3
Genes (7): ARHGAP20, AUTS2, CACNB3, FOXG1, NT5C2, TMEM97, TNFRSF19

Column: 41467_2017_212_MOESM4_ESM.xlsx-Hematlas-Genesets-Unnamed_650
Caption: to compute the associations of each ncRNA with over 6000 gene sets18 (Supplementary Data **3**)  Supplementary Data 3
Genes (7): CLEC2B, KCNV1, NIBAN1, RPL18, SLC9A2, TNFRSF25, TTPA

Column: 41467_2017_212_MOESM4_ESM.xlsx-Hematlas-Genesets-Unnamed_651
Caption: to compute the associations of each ncRNA with over 6000 gene sets18 (Supplementary Data **3**)  Supplementary Data 3
Genes (7): ASTN1, HPSE, KLC1, MAPK4, PGM5, SRD5A2, TPM2

Column: 41467_2017_212_MOESM4_ESM.xlsx-Hematlas-Genesets-Unnamed_652
Caption: to compute the associations of each ncRNA with over 6000 gene sets18 (Supplementary Data **3**)  Supplementary Data 3
Genes (7): HOXA2, ISM2, KRTAP1-5, LAGE3, NCAM1, RBP4, TRIM3

Column: 41467_2017_212_MOESM4_ESM.xlsx-Hematlas-Genesets-Unnamed_653
Caption: to compute the associations of each ncRNA with over 6000 gene sets18 (Supplementary Data **3**)  Supplementary Data 3
Genes (7): HOXA7, HOXB1, PHLDB2, RBM12, SORCS1, SORCS3, TRIM47

Column: 41467_2017_212_MOESM4_ESM.xlsx-Hematlas-Genesets-Unnamed_654
Caption: to compute the associations of each ncRNA with over 6000 gene sets18 (Supplementary Data **3**)  Supplementary Data 3
Genes (6): CASZ1, EZH2, H2AX, LANCL1, NAV2, TRIM58

Column: 41467_2017_212_MOESM4_ESM.xlsx-Hematlas-Genesets-Unnamed_655
Caption: to compute the associations of each ncRNA with over 6000 gene sets18 (Supplementary Data **3**)  Supplementary Data 3
Genes (6): ELOVL2, KLHL35, PDP1, SSBP4, THAP5, TRIO

Column: 41467_2017_212_MOESM4_ESM.xlsx-Hematlas-Genesets-Unnamed_656
Caption: to compute the associations of each ncRNA with over 6000 gene sets18 (Supplementary Data **3**)  Supplementary Data 3
Genes (6): C1orf116, FOXL1, OCA2, PAX8, RNF44, TRPM2

Column: 41467_2017_212_MOESM4_ESM.xlsx-Hematlas-Genesets-Unnamed_657
Caption: to compute the associations of each ncRNA with over 6000 gene sets18 (Supplementary Data **3**)  Supplementary Data 3
Genes (6): GINS1, MT1A, NKX3-1, SLC26A4, SLC4A7, TSHZ3

Column: 41467_2017_212_MOESM4_ESM.xlsx-Hematlas-Genesets-Unnamed_658
Caption: to compute the associations of each ncRNA with over 6000 gene sets18 (Supplementary Data **3**)  Supplementary Data 3
Genes (6): GDNF, HOXD4, ICAM4, NUP62, PLA2G7, TSKU

Column: 41467_2017_212_MOESM4_ESM.xlsx-Hematlas-Genesets-Unnamed_659
Caption: to compute the associations of each ncRNA with over 6000 gene sets18 (Supplementary Data **3**)  Supplementary Data 3
Genes (6): CDC20B, MIS18BP1, PRSS50, SH2D5, SLCO4A1, ZMYND15

Column: 41467_2017_212_MOESM4_ESM.xlsx-Hematlas-Genesets-Unnamed_660
Caption: to compute the associations of each ncRNA with over 6000 gene sets18 (Supplementary Data **3**)  Supplementary Data 3
Genes (6): ARID1A, EGR2, FYB1, ITGA6, TSPAN4, ZBTB16

Column: 41467_2017_212_MOESM4_ESM.xlsx-Hematlas-Genesets-Unnamed_661
Caption: to compute the associations of each ncRNA with over 6000 gene sets18 (Supplementary Data **3**)  Supplementary Data 3
Genes (6): ADCY4, CDC42SE2, FOXA1, RAD51C, SORCS1, TTYH2

Column: 41467_2017_212_MOESM4_ESM.xlsx-Hematlas-Genesets-Unnamed_662
Caption: to compute the associations of each ncRNA with over 6000 gene sets18 (Supplementary Data **3**)  Supplementary Data 3
Genes (6): FOXG1, NREP, NTRK1, PDGFRA, RAP2A, TUBB6

Column: 41467_2017_212_MOESM4_ESM.xlsx-Hematlas-Genesets-Unnamed_663
Caption: to compute the associations of each ncRNA with over 6000 gene sets18 (Supplementary Data **3**)  Supplementary Data 3
Genes (6): ANKRD20A1, CTSD, FZD8, MCM8, NCAM1, TYRO3

Column: 41467_2017_212_MOESM4_ESM.xlsx-Hematlas-Genesets-Unnamed_664
Caption: to compute the associations of each ncRNA with over 6000 gene sets18 (Supplementary Data **3**)  Supplementary Data 3
Genes (6): ADAMTS18, ADRB3, IL24, KL, SPA17, UPP1

Column: 41467_2017_212_MOESM4_ESM.xlsx-Hematlas-Genesets-Unnamed_665
Caption: to compute the associations of each ncRNA with over 6000 gene sets18 (Supplementary Data **3**)  Supplementary Data 3
Genes (6): ADAMTS5, AHNAK2, CENPL, SLC30A4, SRD5A2, USP2

Column: 41467_2017_212_MOESM4_ESM.xlsx-Hematlas-Genesets-Unnamed_666
Caption: to compute the associations of each ncRNA with over 6000 gene sets18 (Supplementary Data **3**)  Supplementary Data 3
Genes (6): B4GALT6, FOXM1, FTHL17, PTPRN2, UST, WNT6

Column: 41467_2017_212_MOESM4_ESM.xlsx-Hematlas-Genesets-Unnamed_667
Caption: to compute the associations of each ncRNA with over 6000 gene sets18 (Supplementary Data **3**)  Supplementary Data 3
Genes (6): DLX3, GOLIM4, ICMT, MECOM, RAPGEF4, VDR

Column: 41467_2017_212_MOESM4_ESM.xlsx-Hematlas-Genesets-Unnamed_668
Caption: to compute the associations of each ncRNA with over 6000 gene sets18 (Supplementary Data **3**)  Supplementary Data 3
Genes (6): FUZ, LAMC2, LRFN5, TBX5, TUBGCP3, VEGFC

Column: 41467_2017_212_MOESM4_ESM.xlsx-Hematlas-Genesets-Unnamed_669
Caption: to compute the associations of each ncRNA with over 6000 gene sets18 (Supplementary Data **3**)  Supplementary Data 3
Genes (6): ARL9, CCNB2, GRIN3A, PFKFB2, PHOX2A, VIPR1

Column: 41467_2017_212_MOESM4_ESM.xlsx-Hematlas-Genesets-Unnamed_670
Caption: to compute the associations of each ncRNA with over 6000 gene sets18 (Supplementary Data **3**)  Supplementary Data 3
Genes (6): ACE2, ARCN1, CFAP276, SEMA6D, URI1, VWA1

Column: 41467_2017_212_MOESM4_ESM.xlsx-Hematlas-Genesets-Unnamed_671
Caption: to compute the associations of each ncRNA with over 6000 gene sets18 (Supplementary Data **3**)  Supplementary Data 3
Genes (6): BORA, HS6ST3, IL1RAPL2, NRCAM, TP53BP2, VWF

Column: 41467_2017_212_MOESM4_ESM.xlsx-Hematlas-Genesets-Unnamed_672
Caption: to compute the associations of each ncRNA with over 6000 gene sets18 (Supplementary Data **3**)  Supplementary Data 3
Genes (6): CXCL16, ELAPOR1, EPHA10, FANCG, TMEM132A, WDFY3

Column: 41467_2017_212_MOESM4_ESM.xlsx-Hematlas-Genesets-Unnamed_673
Caption: to compute the associations of each ncRNA with over 6000 gene sets18 (Supplementary Data **3**)  Supplementary Data 3
Genes (6): CMTM2, EIF3J, OSTM1, RASSF5, TRPC6, WDR54

Column: 41467_2017_212_MOESM4_ESM.xlsx-Hematlas-Genesets-Unnamed_674
Caption: to compute the associations of each ncRNA with over 6000 gene sets18 (Supplementary Data **3**)  Supplementary Data 3
Genes (6): DCHS2, GUCY1A2, METTL15, NUAK1, SHOX2, WFDC1

Column: 41467_2017_212_MOESM4_ESM.xlsx-Hematlas-Genesets-Unnamed_675
Caption: to compute the associations of each ncRNA with over 6000 gene sets18 (Supplementary Data **3**)  Supplementary Data 3
Genes (5): EPHX3, HTR7, PLA1A, TBXAS1, WIF1

Column: 41467_2017_212_MOESM4_ESM.xlsx-Hematlas-Genesets-Unnamed_676
Caption: to compute the associations of each ncRNA with over 6000 gene sets18 (Supplementary Data **3**)  Supplementary Data 3
Genes (5): CA13, RAD51, SCN4B, ST3GAL1, WNK4

Column: 41467_2017_212_MOESM4_ESM.xlsx-Hematlas-Genesets-Unnamed_677
Caption: to compute the associations of each ncRNA with over 6000 gene sets18 (Supplementary Data **3**)  Supplementary Data 3
Genes (6): CD70, CMC1, LHX5, PATJ, TPPP3, WNT10B

Column: 41467_2017_212_MOESM4_ESM.xlsx-Hematlas-Genesets-Unnamed_678
Caption: to compute the associations of each ncRNA with over 6000 gene sets18 (Supplementary Data **3**)  Supplementary Data 3
Genes (6): DNAJC3, EGFL6, FAM3C, GRIN3A, WLS, WWC2

Column: 41467_2017_212_MOESM4_ESM.xlsx-Hematlas-Genesets-Unnamed_679
Caption: to compute the associations of each ncRNA with over 6000 gene sets18 (Supplementary Data **3**)  Supplementary Data 3
Genes (5): H4C4, MAP7, MAPK8IP2, STARD4, YES1

Column: 41467_2017_212_MOESM4_ESM.xlsx-Hematlas-Genesets-Unnamed_680
Caption: to compute the associations of each ncRNA with over 6000 gene sets18 (Supplementary Data **3**)  Supplementary Data 3
Genes (6): DSCAML1, LRRTM1, MMP7, NBL1, SP100, ZBTB16

Column: 41467_2017_212_MOESM4_ESM.xlsx-Hematlas-Genesets-Unnamed_681
Caption: to compute the associations of each ncRNA with over 6000 gene sets18 (Supplementary Data **3**)  Supplementary Data 3
Genes (6): BTG2, FKBP1A, RIMBP3C, SKA3, SLCO3A1, ZBTB7B

Column: 41467_2017_212_MOESM4_ESM.xlsx-Hematlas-Genesets-Unnamed_682
Caption: to compute the associations of each ncRNA with over 6000 gene sets18 (Supplementary Data **3**)  Supplementary Data 3
Genes (6): DYRK3, IGSF21, NR4A3, PDX1, RIBC2, ZCCHC3

Column: 41467_2017_212_MOESM4_ESM.xlsx-Hematlas-Genesets-Unnamed_683
Caption: to compute the associations of each ncRNA with over 6000 gene sets18 (Supplementary Data **3**)  Supplementary Data 3
Genes (6): ABTB2, CNOT9, PSMB8, PTGER2, SYT10, ZNF296

Column: 41467_2017_212_MOESM4_ESM.xlsx-Hematlas-Genesets-Unnamed_684
Caption: to compute the associations of each ncRNA with over 6000 gene sets18 (Supplementary Data **3**)  Supplementary Data 3
Genes (5): FANCD2, FZD8, PTGDR, TMEM64, VAV3

Column: 41467_2017_212_MOESM4_ESM.xlsx-Hematlas-Genesets-Unnamed_685
Caption: to compute the associations of each ncRNA with over 6000 gene sets18 (Supplementary Data **3**)  Supplementary Data 3
Genes (5): CEBPB, MAP2K6, NGF, RAB6C, ZIC2

Column: 41467_2017_212_MOESM4_ESM.xlsx-Hematlas-Genesets-Unnamed_686
Caption: to compute the associations of each ncRNA with over 6000 gene sets18 (Supplementary Data **3**)  Supplementary Data 3
Genes (6): CCDC138, FRAT1, PIGZ, SP140L, TBX3, ZNF423

Column: 41467_2017_212_MOESM4_ESM.xlsx-Hematlas-Genesets-Unnamed_687
Caption: to compute the associations of each ncRNA with over 6000 gene sets18 (Supplementary Data **3**)  Supplementary Data 3
Genes (5): DLX2, PCDH20, RTN4RL2, STRIP1, WNT1

Column: 41467_2017_212_MOESM4_ESM.xlsx-Hematlas-Genesets-Unnamed_688
Caption: to compute the associations of each ncRNA with over 6000 gene sets18 (Supplementary Data **3**)  Supplementary Data 3
Genes (5): FIRRM, PPP1R10, PXK, TBXT, TOX2

Column: 41467_2017_212_MOESM4_ESM.xlsx-Hematlas-Genesets-Unnamed_689
Caption: to compute the associations of each ncRNA with over 6000 gene sets18 (Supplementary Data **3**)  Supplementary Data 3
Genes (5): CREG2, CTSV, DAGLA, FGF8, ZNF503

Column: 41467_2017_212_MOESM4_ESM.xlsx-Hematlas-Genesets-Unnamed_690
Caption: to compute the associations of each ncRNA with over 6000 gene sets18 (Supplementary Data **3**)  Supplementary Data 3
Genes (5): FAS, IFT27, RGS6, TMEM132E, TP73

Column: 41467_2017_212_MOESM4_ESM.xlsx-Hematlas-Genesets-Unnamed_691
Caption: to compute the associations of each ncRNA with over 6000 gene sets18 (Supplementary Data **3**)  Supplementary Data 3
Genes (5): FOXD3, LYSMD2, NAA20, TRIM9, ZFP57

Column: 41467_2017_212_MOESM4_ESM.xlsx-Hematlas-Genesets-Unnamed_692
Caption: to compute the associations of each ncRNA with over 6000 gene sets18 (Supplementary Data **3**)  Supplementary Data 3
Genes (5): GRIN1, MNMIP1, NRG2, PARD3, PBX3

Column: 41467_2017_212_MOESM4_ESM.xlsx-Hematlas-Genesets-Unnamed_693
Caption: to compute the associations of each ncRNA with over 6000 gene sets18 (Supplementary Data **3**)  Supplementary Data 3
Genes (6): HOXD12, ITGB1, MOB3C, NPY1R, TUBA4B, ZIC1

Column: 41467_2017_212_MOESM4_ESM.xlsx-Hematlas-Genesets-Unnamed_694
Caption: to compute the associations of each ncRNA with over 6000 gene sets18 (Supplementary Data **3**)  Supplementary Data 3
Genes (6): EPAS1, MILR1, NAV2, TNFRSF11A, ZDHHC17, ZSWIM6

Column: 41467_2017_212_MOESM4_ESM.xlsx-Hematlas-Genesets-Unnamed_695
Caption: to compute the associations of each ncRNA with over 6000 gene sets18 (Supplementary Data **3**)  Supplementary Data 3
Genes (5): CSF1, FOXA2, MYOD1, SLC26A7, SNCAIP

Column: 41467_2017_212_MOESM4_ESM.xlsx-Hematlas-Genesets-Unnamed_698
Caption: to compute the associations of each ncRNA with over 6000 gene sets18 (Supplementary Data **3**)  Supplementary Data 3
Genes (5): COL25A1, GBX2, IL1RAPL1, SDR16C5, SLCO2A1

Column: 41467_2017_212_MOESM4_ESM.xlsx-Hematlas-Genesets-Unnamed_699
Caption: to compute the associations of each ncRNA with over 6000 gene sets18 (Supplementary Data **3**)  Supplementary Data 3
Genes (5): ELAPOR1, GNA13, MYH9, NR2E1, WNT10B

Column: 41467_2017_212_MOESM4_ESM.xlsx-Hematlas-Genesets-Unnamed_700
Caption: to compute the associations of each ncRNA with over 6000 gene sets18 (Supplementary Data **3**)  Supplementary Data 3
Genes (5): DSP, FNDC1, MX1, SIX3, SP3

Column: 41467_2017_212_MOESM4_ESM.xlsx-Hematlas-Genesets-Unnamed_701
Caption: to compute the associations of each ncRNA with over 6000 gene sets18 (Supplementary Data **3**)  Supplementary Data 3
Genes (5): CLASP2, HOXD9, NKX2-2, PARP9, TGFA

Column: 41467_2017_212_MOESM4_ESM.xlsx-Hematlas-Genesets-Unnamed_703
Caption: to compute the associations of each ncRNA with over 6000 gene sets18 (Supplementary Data **3**)  Supplementary Data 3
Genes (5): ABTB2, GRIK3, PTGDR, RAPGEF4, TICRR

Column: 41467_2017_212_MOESM4_ESM.xlsx-Hematlas-Genesets-Unnamed_705
Caption: to compute the associations of each ncRNA with over 6000 gene sets18 (Supplementary Data **3**)  Supplementary Data 3
Genes (5): ACTR1A, BHLHE41, IRX5, PDE8A, ZNF302

Column: 41467_2017_212_MOESM4_ESM.xlsx-Hematlas-Genesets-Unnamed_706
Caption: to compute the associations of each ncRNA with over 6000 gene sets18 (Supplementary Data **3**)  Supplementary Data 3
Genes (5): ADRA1A, FFAR4, IFIH1, NPM2, SCNN1G

Column: 41467_2017_212_MOESM4_ESM.xlsx-Hematlas-Genesets-Unnamed_707
Caption: to compute the associations of each ncRNA with over 6000 gene sets18 (Supplementary Data **3**)  Supplementary Data 3
Genes (5): GIMAP5, PIK3CB, PRAC1, PRKCB, ZNF365

Column: 41467_2017_212_MOESM4_ESM.xlsx-Hematlas-Genesets-Unnamed_708
Caption: to compute the associations of each ncRNA with over 6000 gene sets18 (Supplementary Data **3**)  Supplementary Data 3
Genes (5): CBLN4, MAP6, MMP3, SSTR2, SYPL1

Column: 41467_2017_212_MOESM4_ESM.xlsx-Hematlas-Genesets-Unnamed_709
Caption: to compute the associations of each ncRNA with over 6000 gene sets18 (Supplementary Data **3**)  Supplementary Data 3
Genes (5): H2AC16, LHFPL3, MLNR, PHTF1, SLC40A1

Column: 41467_2017_212_MOESM4_ESM.xlsx-Hematlas-Genesets-Unnamed_710
Caption: to compute the associations of each ncRNA with over 6000 gene sets18 (Supplementary Data **3**)  Supplementary Data 3
Genes (5): CKAP2L, IFNB1, KCNMA1, PRSS12, TBX5

Column: 41467_2017_212_MOESM4_ESM.xlsx-Hematlas-Genesets-Unnamed_711
Caption: to compute the associations of each ncRNA with over 6000 gene sets18 (Supplementary Data **3**)  Supplementary Data 3
Genes (5): ATF5, ERICH5, KLK4, LTBP2, RTKN2

Column: 41467_2017_212_MOESM4_ESM.xlsx-Hematlas-Genesets-Unnamed_712
Caption: to compute the associations of each ncRNA with over 6000 gene sets18 (Supplementary Data **3**)  Supplementary Data 3
Genes (5): BARHL2, IL17RA, KCNB1, NDRG1, ZGRF1

Column: 41467_2017_212_MOESM4_ESM.xlsx-Hematlas-Genesets-Unnamed_713
Caption: to compute the associations of each ncRNA with over 6000 gene sets18 (Supplementary Data **3**)  Supplementary Data 3
Genes (5): GNA14, HES7, LHX4, NEXN, TFRC

Column: 41467_2017_212_MOESM4_ESM.xlsx-Hematlas-Genesets-Unnamed_714
Caption: to compute the associations of each ncRNA with over 6000 gene sets18 (Supplementary Data **3**)  Supplementary Data 3
Genes (5): FAM43B, KCNQ1, ST8SIA4, STIL, ZIC4

Column: 41467_2017_212_MOESM4_ESM.xlsx-Hematlas-Genesets-Unnamed_715
Caption: to compute the associations of each ncRNA with over 6000 gene sets18 (Supplementary Data **3**)  Supplementary Data 3
Genes (5): CDH11, HHEX, OTX1, PTGES, WSCD1

Column: 41467_2017_212_MOESM4_ESM.xlsx-Hematlas-Genesets-Unnamed_716
Caption: to compute the associations of each ncRNA with over 6000 gene sets18 (Supplementary Data **3**)  Supplementary Data 3
Genes (5): CITED1, FGF11, PDE10A, PTPN18, ZHX1

Column: 41467_2017_212_MOESM4_ESM.xlsx-Hematlas-Genesets-Unnamed_717
Caption: to compute the associations of each ncRNA with over 6000 gene sets18 (Supplementary Data **3**)  Supplementary Data 3
Genes (5): ABHD17C, CYP2A6, EPS8, GFRA1, RCN2

Column: 41467_2017_212_MOESM4_ESM.xlsx-Hematlas-Genesets-Unnamed_718
Caption: to compute the associations of each ncRNA with over 6000 gene sets18 (Supplementary Data **3**)  Supplementary Data 3
Genes (5): FBLN5, LCORL, SCD5, SLC25A36, SOX7

Column: 41467_2017_212_MOESM4_ESM.xlsx-Hematlas-Genesets-Unnamed_719
Caption: to compute the associations of each ncRNA with over 6000 gene sets18 (Supplementary Data **3**)  Supplementary Data 3
Genes (5): AQP5, ARHGAP21, NKX6-2, PTGER3, RAD54B

Column: 41467_2017_212_MOESM4_ESM.xlsx-Hematlas-Genesets-Unnamed_721
Caption: to compute the associations of each ncRNA with over 6000 gene sets18 (Supplementary Data **3**)  Supplementary Data 3
Genes (5): APBB1IP, ARHGEF10, FLT3, HLA-C, NKAIN2

Column: 41467_2017_212_MOESM4_ESM.xlsx-Hematlas-Genesets-Unnamed_723
Caption: to compute the associations of each ncRNA with over 6000 gene sets18 (Supplementary Data **3**)  Supplementary Data 3
Genes (5): B4GALT5, C17orf100, CMSS1, MT1A, TRH

Column: 41467_2017_212_MOESM4_ESM.xlsx-Hematlas-Genesets-Unnamed_724
Caption: to compute the associations of each ncRNA with over 6000 gene sets18 (Supplementary Data **3**)  Supplementary Data 3
Genes (5): CMAS, FNDC1, MIMS1, NR2E1, NRP1

Column: 41467_2017_212_MOESM4_ESM.xlsx-Hematlas-Genesets-Unnamed_725
Caption: to compute the associations of each ncRNA with over 6000 gene sets18 (Supplementary Data **3**)  Supplementary Data 3
Genes (5): COBLL1, FOXD2, GATA6, KNL1, PMP22

Column: 41467_2017_212_MOESM4_ESM.xlsx-Hematlas-Genesets-Unnamed_726
Caption: to compute the associations of each ncRNA with over 6000 gene sets18 (Supplementary Data **3**)  Supplementary Data 3
Genes (5): DHH, ELAVL3, MFSD6, REV3L, SOX3

Column: 41467_2017_212_MOESM4_ESM.xlsx-Hematlas-Genesets-Unnamed_727
Caption: to compute the associations of each ncRNA with over 6000 gene sets18 (Supplementary Data **3**)  Supplementary Data 3
Genes (5): GJA1, HHAT, ST8SIA1, TBC1D31, TNFSF9

Column: 41467_2017_212_MOESM4_ESM.xlsx-Hematlas-Genesets-Unnamed_728
Caption: to compute the associations of each ncRNA with over 6000 gene sets18 (Supplementary Data **3**)  Supplementary Data 3
Genes (5): BACH1, C11orf87, CACNG3, KCTD3, POLR2G

Column: 41467_2017_212_MOESM4_ESM.xlsx-Hematlas-Genesets-Unnamed_729
Caption: to compute the associations of each ncRNA with over 6000 gene sets18 (Supplementary Data **3**)  Supplementary Data 3
Genes (5): RAC1, SDC2, TMEM45A, TMOD2, YRDC

Column: 41467_2017_212_MOESM4_ESM.xlsx-Hematlas-Genesets-Unnamed_731
Caption: to compute the associations of each ncRNA with over 6000 gene sets18 (Supplementary Data **3**)  Supplementary Data 3
Genes (5): CLSTN2, DYNLT1, HMX2, TYMS, USH1G

Column: 41467_2017_212_MOESM4_ESM.xlsx-Hematlas-Genesets-Unnamed_732
Caption: to compute the associations of each ncRNA with over 6000 gene sets18 (Supplementary Data **3**)  Supplementary Data 3
Genes (5): ATAD3B, FRMPD1, LMO1, MT1E, SLC66A3

Column: 41467_2017_212_MOESM4_ESM.xlsx-Hematlas-Genesets-Unnamed_733
Caption: to compute the associations of each ncRNA with over 6000 gene sets18 (Supplementary Data **3**)  Supplementary Data 3
Genes (5): ARID5B, PHF3, PPM1B, SRD5A1, TSLP

Column: 41467_2017_212_MOESM4_ESM.xlsx-Hematlas-Genesets-Unnamed_734
Caption: to compute the associations of each ncRNA with over 6000 gene sets18 (Supplementary Data **3**)  Supplementary Data 3
Genes (5): EBF1, IL6ST, ISL1, MTIF3, OLIG3

Column: 41467_2017_212_MOESM4_ESM.xlsx-Hematlas-Genesets-Unnamed_735
Caption: to compute the associations of each ncRNA with over 6000 gene sets18 (Supplementary Data **3**)  Supplementary Data 3
Genes (5): CSTF3, F2R, HMGCS1, HSPA1A, HSPA1L

Column: 41467_2017_212_MOESM4_ESM.xlsx-Hematlas-Genesets-Unnamed_737
Caption: to compute the associations of each ncRNA with over 6000 gene sets18 (Supplementary Data **3**)  Supplementary Data 3
Genes (5): ACADL, CH25H, FMN2, NEFL, PCDH18

Column: 41467_2017_212_MOESM4_ESM.xlsx-Hematlas-Genesets-Unnamed_738
Caption: to compute the associations of each ncRNA with over 6000 gene sets18 (Supplementary Data **3**)  Supplementary Data 3
Genes (5): BAG2, FIGLA, LBX1, MICAL2, SORCS3

Column: 41467_2017_212_MOESM4_ESM.xlsx-Hematlas-Genesets-Unnamed_739
Caption: to compute the associations of each ncRNA with over 6000 gene sets18 (Supplementary Data **3**)  Supplementary Data 3
Genes (5): HES2, PHYHIPL, PITX1, POFUT2, SGPP1

Column: 41467_2017_212_MOESM4_ESM.xlsx-Hematlas-Genesets-Unnamed_740
Caption: to compute the associations of each ncRNA with over 6000 gene sets18 (Supplementary Data **3**)  Supplementary Data 3
Genes (5): ARHGAP20, CRABP1, POC1A, RGS20, TMED10

Column: 41467_2017_212_MOESM4_ESM.xlsx-Hematlas-Genesets-Unnamed_741
Caption: to compute the associations of each ncRNA with over 6000 gene sets18 (Supplementary Data **3**)  Supplementary Data 3
Genes (5): EN1, KCNC4, KIF14, PTHLH, TMEM140

Column: 41467_2017_212_MOESM4_ESM.xlsx-Hematlas-Genesets-Unnamed_742
Caption: to compute the associations of each ncRNA with over 6000 gene sets18 (Supplementary Data **3**)  Supplementary Data 3
Genes (5): DEAF1, IGFBP3, SRSF8, STK32B, TUBA4B

Column: 41467_2017_212_MOESM4_ESM.xlsx-Hematlas-Genesets-Unnamed_743
Caption: to compute the associations of each ncRNA with over 6000 gene sets18 (Supplementary Data **3**)  Supplementary Data 3
Genes (5): CYP2J2, GABRB2, MT1X, NHS, ORMDL2

Column: 41467_2017_212_MOESM4_ESM.xlsx-Hematlas-Genesets-Unnamed_744
Caption: to compute the associations of each ncRNA with over 6000 gene sets18 (Supplementary Data **3**)  Supplementary Data 3
Genes (5): BARHL1, FUT1, IGFBP1, PLCB1, PLOD2

Column: 41467_2017_212_MOESM4_ESM.xlsx-Hematlas-Genesets-Unnamed_745
Caption: to compute the associations of each ncRNA with over 6000 gene sets18 (Supplementary Data **3**)  Supplementary Data 3
Genes (5): AP2B1, FOXJ1, GSDME, PLXNA2, USP18

Column: 41467_2017_212_MOESM4_ESM.xlsx-Hematlas-Genesets-Unnamed_746
Caption: to compute the associations of each ncRNA with over 6000 gene sets18 (Supplementary Data **3**)  Supplementary Data 3
Genes (5): EN1, EN2, LAMP5, PITPNC1, PLEKHA4

Column: 41467_2017_212_MOESM4_ESM.xlsx-Hematlas-Genesets-Unnamed_747
Caption: to compute the associations of each ncRNA with over 6000 gene sets18 (Supplementary Data **3**)  Supplementary Data 3
Genes (5): ABHD6, FCHO1, ICAM5, NKAIN2, STK39

Column: 41467_2017_212_MOESM4_ESM.xlsx-Hematlas-Genesets-Unnamed_748
Caption: to compute the associations of each ncRNA with over 6000 gene sets18 (Supplementary Data **3**)  Supplementary Data 3
Genes (5): CCT4, CREB5, CRHBP, RIPOR1, SNTB1

Column: 41467_2017_212_MOESM4_ESM.xlsx-Hematlas-Genesets-Unnamed_749
Caption: to compute the associations of each ncRNA with over 6000 gene sets18 (Supplementary Data **3**)  Supplementary Data 3
Genes (5): ESX1, IRF6, LGR5, RELN, YIPF4

Column: 41467_2017_212_MOESM4_ESM.xlsx-Hematlas-Genesets-Unnamed_750
Caption: to compute the associations of each ncRNA with over 6000 gene sets18 (Supplementary Data **3**)  Supplementary Data 3
Genes (5): APBB1IP, COX18, CR2, MAL, STK17A

Column: 41467_2017_212_MOESM4_ESM.xlsx-Hematlas-Genesets-Unnamed_751
Caption: to compute the associations of each ncRNA with over 6000 gene sets18 (Supplementary Data **3**)  Supplementary Data 3
Genes (5): ANXA5, DPP6, METRNL, OTOP3, UBR7

Column: 41467_2017_212_MOESM4_ESM.xlsx-Hematlas-Genesets-Unnamed_752
Caption: to compute the associations of each ncRNA with over 6000 gene sets18 (Supplementary Data **3**)  Supplementary Data 3
Genes (5): DCLK1, ESAM, NEXMIF, SOAT1, TACC3

Column: 41467_2017_212_MOESM4_ESM.xlsx-Hematlas-Genesets-Unnamed_753
Caption: to compute the associations of each ncRNA with over 6000 gene sets18 (Supplementary Data **3**)  Supplementary Data 3
Genes (5): CDK2AP2, DLL4, LHX3, RP2, TBCB
